Paper: PMC9755968
Gene lists read by software from the paper's tables and supplementary files (Rummagene). Names were converted to human gene symbols, whatever the organism studied; row order is not kept.

Column: can-22-1294_supplementary_data_suppsft.docx-7-AKR1C2
Caption: Supplementary figures and table  Click here for additional data file
Genes (11): COL7A1, HAS1, HEPH, ID2, ID4, MME, RARB, RARRES1, RRM2, SMAD3, VASH2
